Paper: PMC8059806 (part 25 of 52)
Gene lists read by software from the paper's tables and supplementary files (Rummagene). Names were converted to human gene symbols, whatever the organism studied; row order is not kept.

Column: pone.0249406.s001.xlsx-2285o-Unnamed_2
Genes (1555): AACS, ABCA4, ABCA9, ABCB8, ABCD4, ABCE1, ABHD14B, ABHD17C, ABITRAM, ABR, ACBD3, ACER1, ACER3, ACOT11, ACSBG1, ACSS3, ACTR2, ADAMTS2, ADCK1, ADCY7, ADIPOQ, ADK, ADORA1, ADPGK, ADPRS, AFAP1L2, AHCTF1, AHCY, AHCYL1, AHCYL2, AK3, AK4, AKIRIN1, AKIRIN2, ALDH18A1, ALG10, ALG11, ALG6, ALKBH1, ALOX12, AMIGO1, AMN1, AMPD2, ANAPC13, ANGEL2, ANGPTL4, ANHX, ANK3, ANKH, ANKRD13A, ANKRD17, ANKRD40, ANKRD54, ANKRD6, ANXA4, AP1S1, AP3S2, APEX1, AQP4, AQP8, ARCN1, ARFGEF1, ARHGAP30, ARHGEF25, ARHGEF28, ARL16, ARPC2, ARRDC2, ART1, ASAP1, ASB7, ASB8, ASGR1, ATAD1, ATAT1, ATF1, ATG13, ATG14, ATG4C, ATP1A2, ATP1B4, ATP5F1D, ATP6AP1, ATP6AP2, ATP6V0A2, ATP6V1A, ATP6V1D, ATP9B, ATXN7L3, AXL, AZIN1, B4GALT1, B4GALT6, B4GALT7, BAALC, BACH2, BAG2, BAG4, BANF2, BBS2, BBS9, BCAS1, BCL2L13, BCL2L14, BCL2L2, BEST1, BIN2, BLOC1S2, BNIP3L, BORA, BORCS5, BORCS8, BPTF, BRF2, BTBD6, BTC, BUB1, C1QTNF3, C1QTNF6, C3AR1, C4A, C6orf89, CA5B, CAB39, CACNB3, CALCRL, CAMTA1, CAND1, CAPN8, CAPZA1, CARMIL1, CARNS1, CASR, CAST, CAT, CAV1, CAVIN1, CAVIN2, CBR4, CCAR2, CCDC116, CCDC117, CCDC127, CCDC152, CCDC17, CCDC32, CCDC43, CCDC62, CCDC69, CCDC91, CCDC97, CCL22, CCL24, CCL25, CCN2, CCNA1, CCNB1IP1, CCNC, CCNG2, CCNH, CCNL1, CCSAP, CCSER1, CCT3, CD14, CD274, CD300LG, CD302, CD46, CD47, CD58, CD63, CD86, CD99, CDA, CDC25C, CDC40, CDC42BPG, CDC42SE1, CDC42SE2, CDC73, CDCA7, CDH2, CDK3, CDKN2B, CDNF, CDO1, CDYL, CENPO, CEP72, CERS3, CERS5, CES4A, CFAP45, CFAP58, CHCHD4, CHD2, CHD3, CHKB, CHMP3, CHMP4B, CHMP4C, CHMP7, CHN2, CHRDL1, CHRM4, CHST1, CHST2, CHTF8, CIAO1, CIAPIN1, CIPC, CIRBP, CLASP1, CLCN7, CLDN11, CLDN12, CLDN4, CLHC1, CLIP1, CLN3, CLUL1, CLYBL, CMC1, CMPK1, CMTM4, CMTM6, CNDP2, CNEP1R1, CNGA3, CNIH1, CNKSR3, CNNM3, CNOT6L, CNOT7, CNOT9, COA3, COG5, COL11A1, COL15A1, COL23A1, COL4A1, COL6A3, COL8A1, COL9A1, COLGALT1, COMMD10, COMMD2, COMMD7, COMMD9, COPS7B, COPS8, COQ8A, CORO1B, COX10, COX16, CPEB3, CPEB4, CPLX3, CPM, CPNE3, CRCP, CREB3L2, CREBRF, CREBZF, CRISPLD1, CRISPLD2, CRK, CRMP1, CS, CSDC2, CSE1L, CSF1R, CSN3, CSNK1D, CSNK1G1, CSNK1G3, CSTF1, CTC1, CTDSP1, CTDSP2, CTH, CTNND1, CUX2, CX3CR1, CXCL14, CXCR6, CYB561, CYBB, CYP2C19, CYP3A5, CYP4V2, CYP7A1, CYSTM1, CYTH4, DAB2, DAGLB, DAZL, DBT, DCLK1, DCN, DCP1A, DCTD, DDAH1, DDHD1, DDIT4L, DDN, DDX19A, DDX20, DDX6, DEK, DELE1, DENND10, DENND1A, DENND2C, DFFB, DHCR24, DHX40, DIAPH3, DIP2B, DIS3L, DLD, DLG3, DMBT1, DMD, DMP1, DMTF1, DMTN, DNAAF10, DNAH5, DNAI1, DNAJA3, DNAJB1, DNAJC11, DNAJC16, DNAJC18, DNAJC22, DNAJC27, DNAJC6, DNAL1, DNTT, DOP1A, DPAGT1, DPH2, DPH5, DPM2, DPYSL4, DPYSL5, DR1, DSC1, DSCC1, DSG1, DTNA, DTX1, DUS4L, DUSP1, DUSP10, DUSP18, DUSP3, DYNLRB1, DYNLT3, E2F4, EAPP, EBP, EEF1A1, EEF1AKMT3, EEF2, EFCAB6, EFNA3, EFNB1, EFR3A, EGLN2, EI24, EIF2A, EIF2B2, EIF2S2, EIF3B, EIF4A1, EIF4EBP2, EIF5, ELK1, ELMO1, ELMOD1, ELMOD2, ELOVL5, EML4, EMX2, ENSA, EOGT, EPB41L3, EPB41L5, EPHA4, EPHX3, EPM2A, ERAP2, ERCC6L2, ERGIC1, ERP29, ESM1, ESRP2, ETFRF1, ETV5, EXO5, EXOC3, EXOC5, EXTL1, EZH1, F11, F11R, F13A1, FADS1, FAM117B, FAM124B, FAM135B, FAM13A, FAM161A, FAM168B, FAM199X, FAM3A, FARSA, FAS, FBXL12, FBXO10, FBXO7, FEM1A, FEM1C, FERMT1, FGF11, FGF2, FGGY, FGR, FHL3, FITM2, FKBP14, FKBP5, FKRP, FLCN, FLRT3, FMO2, FMR1, FNBP1L, FOLH1, FOLR2, FOXI1, FOXJ2, FOXO4, FOXRED1, FOXS1, FSD1L, FSHB, FSHR, FSTL1, FTSJ1, FUT1, FXYD3, FXYD6, FZD6, GAB1, GABBR1, GABRB3, GAL, GAL3ST3, GALNT11, GALNT16, GALNT17, GALNT18, GALNT6, GANAB, GAPVD1, GART, GASK1B, GATA2, GATA4, GATA5, GBA2, GCA, GCNT1, GDI2, GDPD5, GEMIN5, GFER, GFRA3, GGA2, GGA3, GGCX, GGT7, GHRHR, GINS3, GINS4, GJB3, GJB4, GJC3, GLRX5, GLUD1, GLUL, GMFB, GMIP, GML, GNAI1, GNB2, GNB5, GNG4, GNG7, GNRH1, GOLGA7, GOLGB1, GOLM2, GORASP2, GPAM, GPANK1, GPD1L, GPHN, GPN1, GPT2, GRAMD1C, GRAP, GRHL1, GSS, GSTT1, GTF2F2, GTF2H1, GTF3C1, GUCA1B, GUCY1B1, GYPB, GYPC, GYS1, GZMA, H1-4, H2BC21, HAAO, HACD3, HACE1, HAL, HAPLN3, HARBI1, HARS2, HAVCR2, HCFC2, HDDC3, HDGFL1, HEATR3, HECTD3, HEG1, HELLS, HEMK1, HEPACAM2, HERC3, HERPUD2, HES2, HES6, HEXIM1, HEY2, HEYL, HHEX, HIGD2A, HINT1, HKDC1, HMGB1, HMGCR, HMGN4, HNRNPA1, HNRNPA3, HNRNPDL, HOMER1, HOMER2, HORMAD1, HOXA10, HOXA4, HOXA9, HR, HRK, HSBP1, HSD17B11, HSPA4, HSPG2, HTATIP2, HTR2A, IDH3B, IER3IP1, IFI35, IFT38, IGF2BP1, IGFBPL1, IKZF2, IL10RB, IL12RB1, IL17F, IL1RAP, IL2RA, IL3, IL4R, ILDR2, IMMT, IMPA1, IMPA2, IMPDH1, ING2, INKA2, INPP5K, INTS4, INTS6, IPO8, IQCC, IRAG1, IRAK1, IRAK4, IRF5, IRX5, ISCU, ISX, ITCH, ITGA1, ITGA4, ITGA6, ITGA8, ITGB1, ITGB2, ITPKC, ITPR1, IVD, IYD, JAG1, JARID2, JKAMP, JPT1, JUP, KATNAL1, KCNC1, KCNE4, KCNJ10, KCNJ2, KCNMB1, KCNMB4, KCNN4, KCTD10, KCTD17, KCTD18, KCTD20, KCTD7, KCTD9, KIAA0753, KIAA1549, KIF20A, KIF3B, KIFAP3, KIT, KLF15, KLHL12, KLHL18, KLHL2, KLHL21, KLHL28, KMT5A, KNG1, KRAS, KRIT1, KRR1, KRT222, KRT26, KRT33A, KRT34, KRT35, KRT79, KRT80, KRT82, KRT85, KRTAP10-8, KRTAP12-2, LAMA1, LAMP2, LAMTOR3, LAMTOR5, LANCL2, LAPTM5, LASP1, LAT, LATS2, LCORL, LCTL, LDLR, LEPROT, LGI2, LHFPL2, LHFPL4, LHPP, LHX3, LHX9, LIF, LIX1, LMBR1, LNP1, LNX2, LONRF1, LOX, LPAR2, LPCAT2, LRATD1, LRATD2, LRRC10, LRRC10B, LRRC20, LRRC3, LRRC47, LRRC63, LRRFIP2, LRRN4CL, LSM10, LSM4, LSS, LTN1, LY6G5B, LYG2, LYPLA1, LYPLAL1, LZTS2, MAFG, MAGI3, MAN2A1, MAOB, MAP3K8, MAP6D1, MAPK14, MAPK8, MARCHF7, MARCKS, MARCO, MARF1, MARVELD3, MAT1A, MBLAC2, MBNL2, MC2R, MC4R, MCC, MCHR1, MCL1, MCRIP1, MED11, MED9, MEF2A, MEN1, METAP1, MFAP2, MFAP3, MFN1, MFSD8, MGAT1, MGAT4B, MIA3, MICU2, MID1, MIER1, MIMS1, MIS18BP1, MLX, MMP1, MMP16, MMP19, MMP2, MMP20, MOB3B, MOB3C, MOB4, MOCS1, MORC3, MPV17L, MRM2, MROH6, MRPL14, MRPL20, MRPL34, MRPL49, MRPL51, MRPL53, MRPS33, MRS2, MRTFB, MSANTD4, MSMO1, MSN, MSR1, MSTN, MTCH2, MTERF4, MTHFS, MTIF3, MTMR10, MTMR3, MTMR4, MTRF1L, MTUS2, MYD88, MYL1, MYLK2, MYO18A, MYO1C, MYO1D, MYOC, MYOT, MYOZ3, N4BP2L1, NAA15, NAA50, NAALADL1, NAB1, NACC1, NAE1, NAGLU, NAGPA, NAP1L5, NAPB, NAV1, NCALD, NCBP1, NCDN, NCMAP, NCOA4, NDE1, NDEL1, NDP, NDRG3, NDRG4, NDUFA11, NDUFAF4, NDUFB5, NEMP1, NEUROD1, NEUROD6, NFASC, NFE2L1, NGFR, NHERF1, NHERF4, NHLRC3, NIP7, NIPSNAP3A, NKAPL, NKX2-5, NLGN2, NLRX1, NME7, NOB1, NOD2, NOL10, NOL11, NOL6, NOP10, NOP16, NPC2, NPM3, NR1I2, NR2C2AP, NRAS, NRBP2, NRIP3, NRP1, NRROS, NRSN2, NRXN2, NSF, NSMCE1, NSUN3, NSUN4, NSUN6, NTAQ1, NTPCR, NUCB1, NUDCD3, NUDT3, NUDT7, NUDT9, NUMBL, NUP43, NUP58, NXPE4, OAZ2, OCIAD2, ONECUT1, OPALIN, OR12D2, OS9, OSBPL11, OSTF1, OTUB2, OTULIN, OXCT1, OXLD1, OXR1, P2RY12, P2RY14, P3H2, PABPC5, PABPN1, PACSIN1, PAIP1, PAK6, PALM2AKAP2, PAOX, PAPOLA, PAQR3, PARG, PARP11, PATL1, PC, PCBP1, PCDHA13, PCDHGC3, PCMTD1, PCMTD2, PCNX2, PCP4L1, PDCD4, PDGFRA, PDIA6, PDLIM2, PDXDC1, PDZK1IP1, PEA15, PEAR1, PENK, PEX10, PEX11B, PEX14, PEX19, PFKFB2, PGAP3, PGAP4, PGM2, PGM3, PGM5, PGPEP1, PGRMC1, PGS1, PHACTR4, PHC1, PHC2, PHETA2, PHF1, PHF12, PHF20, PHF7, PHKB, PHKG1, PHYHIP, PI16, PI4K2A, PIGN, PIK3CG, PILRA, PINK1, PIP4K2A, PKD2L1, PKLR, PLA2G12A, PLA2G15, PLA2G2F, PLA2G4F, PLA2R1, PLAAT1, PLBD2, PLEKHA5, PLEKHB1, PLEKHB2, PLEKHJ1, PLIN1, PLN, PLPP6, PMM1, PMP2, PMS1, PNMA2, PNMA8A, PNO1, POGK, POGZ, POLA2, POLDIP3, POLE3, POLR1B, POLR1C, POLR1D, POLR3A, POLR3GL, POLR3H, POMK, POMP, POP5, POU6F2, PPARGC1A, PPFIBP2, PPIP5K1, PPM1K, PPP1CC, PPP1R15B, PPP1R16B, PPP1R35, PPP1R3C, PPP1R3F, PPP1R8, PPP2R5B, PPP2R5D, PPP6R3, PPT2, PRDX6, PRELID2, PRICKLE1, PRKAA1, PRKAB1, PRKAR2B, PRKCH, PRLR, PRMT2, PRND, PRNP, PRP4K, PRPF19, PRPF38A, PRR3, PRRT1, PRSS37, PRSS54, PRSS8, PRUNE2, PSAT1, PSEN1, PSME4, PSPH, PSTPIP2, PTAFR, PTGDR, PTGER2, PTPA, PTPN5, PTPRZ1, PUS7, RAB11FIP2, RAB15, RAB1A, RAB29, RAB2B, RAB3C, RAB40C, RAB6A, RAB6B, RAB8A, RAB8B, RABEP1, RABGAP1, RABL3, RAD1, RAD21, RAD51, RAD51B, RAD51D, RAE1, RAG2, RALGAPA1, RALGAPB, RANBP1, RANBP17, RANBP3, RANBP9, RAP1B, RAP2A, RAP2B, RAPGEF2, RASD2, RASEF, RASSF5, RB1, RBL1, RBM11, RBM12, RBM14, RBM17, RBM7, RBMS1, RBX1, RCAN3, RCVRN, RDH13, REEP1, REEP5, REG3G, RER1, RERG, RFWD3, RFX7, RGS16, RHBDD1, RHCG, RHOB, RHOBTB1, RHOG, RIC3, RIMS2, RIN2, RIOK3, RIPK3, RIPK4, RIT1, RMND5A, RNF10, RNF13, RNF144B, RNF149, RNF183, RNF185, RNF19A, RNF19B, RNF20, RNF220, RNF34, RNFT1, RP2, RPL15, RPRD1A, RPS26, RPS6KA4, RRM2, RRN3, RSPRY1, RSRC2, RSRP1, RUNDC3B, RXRB, S100A14, S100A3, S1PR3, SAC3D1, SAMD8, SAP18, SAP30BP, SARM1, SART1, SASH3, SASS6, SAT1, SBF2, SC5D, SCAMP4, SCAMP5, SCN2A, SCN4B, SCO1, SCOC, SCRN1, SCRN2, SCYL3, SDAD1, SDR9C7, SEC24A, SEH1L, SELENON, SENP5, SENP6, SEPTIN1, SERINC3, SERPINA5, SERPINA6, SERPINB4, SERPINB5, SERPINE1, SESN1, SETMAR, SEZ6, SF1, SF3B1, SF3B2, SF3B3, SFRP1, SFXN4, SGCE, SGPL1, SGSM3, SH2D3C, SH2D6, SH3BGRL, SH3BP5L, SH3GL2, SHD, SHISA2, SIAH1, SIGMAR1, SIRAL2, SIRPA, SIRPB1, SIRT4, SIX1, SKOR2, SLA, SLA2, SLAMF7, SLC11A2, SLC13A2, SLC16A5, SLC1A3, SLC1A4, SLC1A5, SLC20A1, SLC22A3, SLC25A17, SLC25A25, SLC25A31, SLC25A34, SLC26A11, SLC26A8, SLC2A1, SLC2A3, SLC31A1, SLC35A5, SLC35B2, SLC35E2B, SLC35E3, SLC35F5, SLC38A10, SLC38A2, SLC38A4, SLC39A14, SLC46A1, SLC4A1, SLC4A7, SLC5A8, SLC6A2, SLC6A7, SLC7A6, SLC7A7, SLC9A6, SLC9A9, SLCO1A2, SLTM, SMAD1, SMAD9, SMAGP, SMARCA5, SMARCB1, SMG7, SMG8, SMPDL3A, SMYD1, SNAP23, SNAPC1, SNAPC5, SNF8, SNRPF, SNTA1, SNX10, SNX12, SNX16, SNX20, SNX22, SNX24, SOCS4, SOCS5, SORBS2, SORL1, SOSTDC1, SP7, SPART, SPATA2, SPATS2, SPG21, SPOCK2, SPRED1, SPRR3, SPSB3, SRP68, SRPRB, SRSF2, SRSF6, SSB, SSR1, ST13, ST6GAL2, STAR, STARD13, STAT3, STC1, STK26, STK36, STMN3, STOM, STON1, STT3A, STT3B, STXBP1, SULT1E1, SUMO3, SUPT4H1, SUPV3L1, SURF6, SUV39H1, SVOP, SWAP70, SYNDIG1, SYNDIG1L, SYNE2, SYNGR2, SYNPR, SYT11, SYT13, SYT4, SYTL3, TACC2, TAF9, TALDO1, TARBP2, TAT, TBC1D14, TBC1D20, TBC1D8, TBCC, TCF23, TCHP, TCL1B, TCN2, TDG, TEAD3, TECTB, TEX261, TFAP4, TGFB3, TGFBRAP1, TGM2, THAP11, THAP2, THAP5, THBD, THEM6, THEMIS, THNSL2, THOC5, THSD4, THUMPD2, TIAM1, TIGAR, TIMCC, TIMM17A, TIMM17B, TIMM8A, TIPE1, TLCD5, TLR4, TM4SF4, TM7SF3, TM9SF4, TMBIM6, TMC7, TMED9, TMEM107, TMEM120B, TMEM129, TMEM141, TMEM147, TMEM158, TMEM161A, TMEM163, TMEM167B, TMEM169, TMEM184A, TMEM186, TMEM215, TMEM216, TMEM218, TMEM231, TMEM250, TMEM38A, TMEM41A, TMEM41B, TMEM44, TMEM45A, TMEM50B, TMEM68, TMEM81, TMEM9B, TMX4, TNC, TNF, TNFAIP8, TNFRSF4, TNFSF13, TNKS2, TNS4, TOLLIP, TOM1L1, TOM1L2, TOPORS, TOR1AIP2, TOR2A, TOR3A, TP53BP1, TP53I13, TPD52, TPM3, TPM4, TRAF3IP3, TRAK1, TRANK1, TRAPPC10, TRAPPC11, TRAPPC2L, TRAPPC3, TRARG1, TRAT1, TRERF1, TRIB1, TRIB2, TRIB3, TRIM2, TRIM46, TRIM47, TRIM52, TRIM63, TRIO, TRMT5, TRMT61A, TRPA1, TRPS1, TSC22D4, TSEN2, TSNAX, TSPAN7, TSPYL1, TSPYL4, TTC14, TTC22, TTC3, TTC39C, TTC9, TTLL4, TTYH2, TULP3, TUT4, TUT7, TWSG1, TXNL4B, UBA2, UBE2B, UBE2G1, UBE2V1, UBE2V2, UBE2W, UBE3D, UBL3, UBR7, UBTD1, UBXN2A, UCK1, UFD1, UGT2B10, UGT3A1, UHRF1, ULK2, UNC13B, UNC13D, UNC45B, UPK1A, UQCC2, URB1, USH2A, USP19, USP20, USP22, USP3, USP33, USP38, USP40, USP46, UTP20, UTP6, VAMP3, VDAC1, VIPR1, VMA12, VMA22, VMAC, VMP1, VPS26A, VPS26B, VPS37A, VPS4B, VPS54, VPS72, VPS9D1, VTA1, VWA3B, WDR3, WDR43, WDR44, WDR45B, WDR48, WDR70, WFIKKN2, WIF1, WNK1, WNT16, WNT2, WT1, WTAP, WWTR1, XIRP1, XRRA1, YAF2, YEATS2, YES1, YIPF6, YIPF7, YRDC, YTHDF3, YWHAB, YWHAE, ZBTB1, ZBTB21, ZBTB43, ZBTB6, ZC3H10, ZC3H15, ZC3H7A, ZC3H8, ZC4H2, ZCCHC17, ZCCHC7, ZCWPW1, ZDHHC13, ZDHHC16, ZDHHC21, ZFAND2A, ZFAND3, ZFP36L1, ZMYM5, ZMYND11, ZNF177, ZNF215, ZNF263, ZNF266, ZNF286A, ZNF317, ZNF341, ZNF383, ZNF408, ZNF45, ZNF48, ZNF500, ZNF502, ZNF512, ZNF541, ZNF644, ZNF655, ZNF677, ZNF75A, ZNRF1, ZRANB1, ZSCAN2, ZYX

Column: pone.0249406.s001.xlsx-2285y-Unnamed_1
Genes (1799): AACS, AADAT, ABAT, ABCA10, ABCB8, ABCC5, ABCD1, ABCF2, ABHD17C, ABHD5, ABHD6, ABLIM3, ABR, ACAA2, ACAD10, ACADM, ACBD3, ACBD4, ACE2, ACP3, ACSL1, ACTN1, ACTR1A, ACTR2, ACVR1B, ACVRL1, ADAM19, ADAR, ADAT1, ADCK1, ADCK2, ADCY6, ADCY7, ADGRD1, ADGRF5, ADGRL1, ADH4, ADRB3, AEBP2, AFDN, AFF1, AFTPH, AGPAT5, AHCTF1, AHCYL1, AHCYL2, AHSA1, AIMP2, AK3, AKAP10, AKAP7, AKAP8, AKIRIN1, AKIRIN2, AKR1B1, AKR1D1, ALDH1L2, ALDH5A1, ALDH9A1, ALG10, ALG11, ALKBH1, ALKBH2, ALKBH5, AMPH, ANAPC13, ANAPC16, ANGEL2, ANGPTL2, ANGPTL5, ANGPTL7, ANK3, ANKH, ANKRA2, ANKRD17, ANKRD27, ANKRD35, ANKRD39, ANKS4B, ANO1, ANOS1, ANP32A, ANTXR2, ANXA6, AP1M1, AP5B1, APBA2, APC, APH1A, APLF, APLNR, APOL3, APOLD1, APP, APPL2, AQP9, ARF1, ARF5, ARFGEF1, ARG1, ARHGAP12, ARHGAP18, ARHGDIB, ARHGEF2, ARHGEF3, ARID5A, ARL11, ARL6IP6, ARMC8, ARPC1A, ARPC5, ARPC5L, ARPP19, ARSB, ASAP1, ASB3, ASB5, ASB6, ASF1B, ASH1L, ATAD1, ATF1, ATG14, ATP2A2, ATP6AP1, ATP6AP2, ATP6V0A2, ATP6V1B2, ATXN7L1, ATXN7L3, ATXN7L3B, AUP1, AURKB, AXIN2, AZIN1, B4GALNT3, B4GALT6, B4GALT7, BAIAP2L1, BAMBI, BAZ1B, BAZ2A, BCAN, BCAS4, BCL2L14, BCL2L2, BET1L, BFAR, BGN, BIN3, BLOC1S6, BLTP3B, BMP2, BOD1, BOD1L1, BOLA1, BORCS7, BRAF, BRD3, BRMS1L, BSDC1, BTBD6, BTF3L4, BZW1, C17orf67, C1QTNF1, C1QTNF3, C1QTNF6, C1R, C1S, C1orf216, C2CD2, C2CD5, C3AR1, C6orf89, C9orf40, CA12, CA5B, CA6, CAB39, CABP4, CALB2, CALCOCO2, CALCRL, CALHM4, CALML4, CAMK2D, CAMKV, CAPN5, CAPSL, CARF, CASC3, CASP2, CASP6, CASR, CAST, CASTOR1, CATSPERD, CAV3, CAVIN4, CBFB, CBLC, CBLN2, CBLN4, CBS, CBX1, CBX6, CBY1, CCDC117, CCDC127, CCDC137, CCDC166, CCDC3, CCDC69, CCDC77, CCDC88C, CCDC92, CCDC97, CCL22, CCNI, CCNL1, CCNL2, CCNT2, CCR1, CCR4, CCSAP, CCSER1, CCT5, CD14, CD1A, CD22, CD274, CD37, CD44, CD46, CD82, CD86, CD93, CD99, CD99L2, CDC20, CDC25C, CDC27, CDC40, CDC42BPG, CDC42SE1, CDC42SE2, CDC5L, CDC7, CDCA8, CDH3, CDK11B, CDK3, CDKAL1, CDKL1, CDKN1B, CDKN2AIP, CDKN2B, CDS2, CDV3, CELF3, CEP20, CEP290, CERS2, CERS3, CFAP97, CFAP97D1, CGGBP1, CGN, CHAF1B, CHD2, CHERP, CHMP1A, CHMP2B, CHODL, CHRNA1, CHST2, CHST4, CHUK, CHURC1, CIAO1, CIAPIN1, CIRBP, CKB, CLCN2, CLDN16, CLEC1A, CLIP1, CLSTN3, CMBL, CMC4, CMPK1, CMTM2, CMTM4, CMTM5, CNBP, CNGA3, CNIH1, CNKSR3, CNNM4, CNOT12, CNOT6, CNOT9, CNP, CNTRL, COBL, COIL, COL17A1, COL8A1, COLEC12, COLGALT1, COP1, COPS3, COPS7B, COQ8A, CORO1B, CORO1C, CORO2A, COX10, COX19, COXFA4, CPE, CPEB4, CPLANE1, CPNE3, CPPED1, CPSF4, CREB3, CREBBP, CREBL2, CREBRF, CREBZF, CRISPLD2, CRK, CRLF3, CRTC2, CRYAA, CRYBG2, CSDC2, CSGALNACT1, CSMD3, CSNK1D, CSNK1G3, CSNK2A2, CSTF1, CSTF2, CSTF2T, CT47B1, CTC1, CTCF, CTCFL, CTDSP1, CTNND1, CTNS, CTPS1, CTSB, CTTN, CUEDC1, CXCL12, CXCL13, CXCL2, CXCR6, CYB5R1, CYP27A1, CYP27B1, CYP4A11, CYP51A1, CYTH1, DAAM1, DAB2, DAP, DAZL, DBF4, DCAF11, DCK, DCLK1, DCLK3, DCP1A, DCTD, DCXR, DDAH1, DDIT4L, DDN, DDR1, DDX23, DDX55, DDX6, DEDD, DELE1, DENND10, DENND1A, DEXI, DFFA, DGKD, DHFR, DHRS11, DHRS13, DHX57, DIP2B, DIS3L2, DKK2, DKK3, DLG3, DLG5, DLGAP3, DLX1, DLX3, DMTF1, DNAI3, DNAJA1, DNAJB11, DNAJB14, DNAJC11, DNAJC14, DNAJC18, DNAJC22, DNAJC27, DNAJC30, DNAJC6, DNMBP, DNTTIP2, DOC2A, DOK4, DOLPP1, DPH3, DPP9, DPYD, DPYSL2, DR1, DRAM2, DRG1, DSC2, DSTYK, DTNA, DUOXA1, DUSP3, DYM, DYNC1LI1, DYNLL2, E2F6, ECE2, ECI1, ECPAS, EDEM2, EDNRA, EDRF1, EEF1A1, EEF1AKMT3, EEIG2, EFEMP2, EFHD1, EFNA1, EFR3A, EGFR, EGLN3, EGR1, EHBP1, EHMT1, EI24, EIF2AK3, EIF4A3, EIF4E3, EIF4EBP2, EIF5, ELAC2, ELAVL1, ELAVL4, ELMO1, ELMOD2, ELOVL4, ELOVL5, ENC1, ENDOD1, ENDOU, ENKUR, ENTPD5, EPHX2, ERAP2, ERCC3, ERCC6L2, ERI1, ERLIN1, ERLIN2, ERP44, ERRFI1, ESAM, ESRRA, ESS2, ESYT3, ETF1, ETV5, EXOC3L4, EXOSC3, EXT2, EXTL2, EZH1, EZR, F11, FADS1, FAHD1, FAM107B, FAM110A, FAM124B, FAM131A, FAM135B, FAM151B, FAM167A, FAM168B, FAM174B, FAM177A1, FAM234A, FAM32A, FAM53C, FAM89A, FARP1, FASN, FBH1, FBLIM1, FBXL14, FBXL20, FBXL3, FBXL8, FBXO10, FBXO3, FBXO44, FBXO47, FBXW11, FBXW2, FCGRT, FECH, FEM1A, FEN1, FEZ2, FEZF2, FGB, FGD1, FGF2, FHL1, FHL2, FHL3, FIBIN, FITM2, FKRP, FLCN, FMO2, FMR1, FNBP1L, FOLR2, FOSB, FOSL2, FOXC2, FOXF1, FOXO4, FOXP1, FRG1, FRMD6, FRMD8, FSCN1, FSTL3, FTO, FUBP3, FUS, FUT1, FYB1, FZD1, GAB1, GABRB3, GABRP, GADL1, GALC, GALNT1, GAMT, GAN, GATA2, GBGT1, GCA, GCK, GDAP1, GDAP1L1, GDE1, GDF10, GDPD5, GFI1, GFOD2, GGA1, GGA3, GGCT, GIGYF1, GIGYF2, GIMAP5, GINS2, GINS4, GJA1, GJB2, GJB6, GJC2, GKAP1, GKN1, GLCE, GLDC, GLG1, GLI1, GLO1, GLRX, GLRX5, GLTP, GLUL, GNA11, GNA12, GNAL, GNAO1, GNB1, GNG7, GNPDA1, GNPDA2, GNS, GOLGA1, GOLGA7, GOLPH3, GOSR2, GOT2, GPAM, GPAT4, GPC1, GPC4, GPHN, GPN1, GPR52, GPR61, GPR68, GPT2, GPX8, GRAMD1A, GRB10, GRHL1, GRIPAP1, GRPEL2, GRWD1, GSG1L, GSKIP, GTF2E2, GTF2H5, GTF2IRD2, GTF3C1, GTPBP3, GUCY1A1, H1-0, H1-3, H2AX, H2AZ1, HABP2, HABP4, HAO1, HAO2, HAS2, HAUS2, HAUS7, HBE1, HCFC2, HCLS1, HDAC8, HDDC2, HDGFL2, HEATR5A, HEATR6, HECTD3, HELLS, HHIP, HILPDA, HINT3, HIPK4, HLX, HMG20A, HMGB2, HMGCS2, HMGN2, HNRNPA1, HOXA10, HOXA9, HOXD11, HOXD9, HPCAL4, HSD17B7, HSD3B7, HSDL1, HSP90B1, HUWE1, HYKK, IFI44L, IFITM10, IFITM3, IFNAR1, IFRD2, IFT88, IGF2, IGFBPL1, IL10RB, IL22RA1, IL27, IMMT, IMP4, INPPL1, INSIG1, INTS4, INTS7, IPO5, IQCK, IQGAP1, IRAG1, IRAK4, IRF1, ISCU, ITCH, ITGA5, ITPRIP, ITSN2, JAM3, JARID2, JOSD1, JPT1, KANK2, KANK4, KAT7, KCMF1, KCNA2, KCNE1, KCNE4, KCNIP2, KCNJ10, KCNJ2, KCNK1, KCNMB1, KCNMB4, KCNRG, KCTD10, KCTD11, KCTD13, KCTD18, KCTD20, KCTD4, KCTD7, KCTD9, KDELR2, KDR, KHDC4, KHNYN, KIAA0319, KIAA1143, KIF15, KIF3C, KIT, KLHDC1, KLHL13, KLHL18, KLHL29, KLKB1, KMT5A, KNOP1, KPNA2, KPNA6, KRAS, KRCC1, KRR1, KRT6A, KRT80, KRT82, KRT85, KRT86, KRTAP11-1, KRTCAP3, LAMA5, LAMP2, LAMTOR1, LARGE2, LARP1, LARS2, LASP1, LATS1, LCORL, LDAF1, LDB3, LDLR, LEP, LFNG, LGALS3BP, LHFPL2, LIG4, LIMA1, LIMD2, LIMK2, LIN52, LIN7C, LITAF, LIX1L, LLGL2, LMAN1L, LPL, LRATD2, LRIF1, LRP8, LRRC2, LRRC20, LRRC41, LRRC47, LRRC57, LRRC71, LRRFIP1, LRRK1, LRRN4CL, LSM14A, LSM3, LTBP3, LYPD1, LYPLA1, LZTS3, M6PR, MACO1, MACROH2A2, MAGI3, MAGOHB, MAK16, MAL2, MAMDC2, MAMSTR, MAN1A1, MAN1C1, MAOB, MAP1LC3B, MAP2K3, MAP2K5, MAP2K6, MAP3K5, MAPK14, MAPK8, MAPKAPK3, MARCHF3, MARCHF7, MARK1, MASP1, MAT2A, MAVS, MB, MBD2, MBLAC2, MBNL2, MBP, MC2R, MCFD2, MCL1, MCM2, MCM8, MCOLN2, MED11, MED12, MED13L, MED27, MEF2A, MEN1, MEOX1, MEOX2, MESD, METTL14, MFSD6, MGAT1, MIA3, MICALL1, MID1, MIGA2, MINDY1, MINDY2, MIP, MIS12, MITF, MKNK1, MLEC, MLF2, MLLT11, MLPH, MMADHC, MOB3C, MOCS1, MOK, MON1B, MORC3, MPP7, MPZ, MPZL1, MPZL2, MPZL3, MRAP2, MRAS, MRPL34, MRPL38, MRPL46, MRPL49, MRPL51, MRPL57, MRPS27, MRPS5, MRTO4, MSANTD4, MSN, MTA1, MTA2, MTARC2, MTERF4, MTFP1, MTFR1, MTMR2, MTMR3, MTMR4, MTMR6, MTPN, MX2, MXD1, MYF5, MYLIP, MYO6, MYO9B, MYOC, MYOZ3, NAA50, NAB1, NACA, NAGPA, NAIF1, NANOS3, NAP1L4, NAP1L5, NAPB, NARS1, NCALD, NCBP1, NCEH1, NCF2, NCK2, NCMAP, NCOA4, NDE1, NDRG4, NDST1, NDST3, NDUFAF6, NECAP1, NECAP2, NEDD1, NEK4, NET1, NFATC3, NFE2, NFE2L1, NFE2L2, NGFR, NGRN, NHERF1, NHLRC2, NID2, NIFK, NIP7, NIPSNAP1, NKAIN1, NKAPL, NKD1, NKIRAS2, NKRF, NKX2-1, NLGN2, NLK, NLRP12, NLRX1, NMD3, NMT2, NOAZFP, NOB1, NOL10, NOL12, NOL4, NOP10, NOXA1, NPC1, NPEPL1, NPEPPS, NPLOC4, NPM3, NR0B1, NR4A3, NRAS, NRIP3, NRSN1, NRXN2, NSD3, NSFL1C, NSRP1, NSUN2, NSUN4, NT5C2, NTF3, NUCLEOLIN, NUDT17, NUDT3, NUDT4, NUDT7, NUDT9, NUP107, NUP188, NUP210, NUP43, NUP58, NUPR2, NWD1, NXN, OASL, OBI1, OCIAD1, OCIAD2, ODC1, OGA, OGDH, OGDHL, OGFOD1, OGG1, OLFML1, OMA1, OPCML, ORAI3, ORMDL1, ORMDL3, OSBP2, OTOL1, OVOL1, P2RX4, P4HA1, P4HA3, P4HB, PABPC4, PABPN1, PACRGL, PACSIN1, PACSIN2, PALM2AKAP2, PAPOLA, PAQR3, PAQR8, PARD6G, PARG, PARP1, PATJ, PATL1, PATZ1, PAXIP1, PBK, PCBP1, PCBP4, PCDH1, PCDHGC3, PCGF2, PCGF5, PCM1, PCMTD1, PDCD6, PDE1B, PDE4B, PDE6A, PDGFRL, PDHA1, PDHX, PDIA4, PDK2, PDLIM7, PDRG1, PDXDC1, PDZD8, PEG10, PELI1, PELO, PEX11A, PEX13, PEX26, PEX5, PFKFB2, PFKFB3, PFN1, PGAM1, PGLYRP2, PGM5, PGPEP1, PGRMC2, PGS1, PHC1, PHETA2, PHF12, PHF13, PHF2, PHF20, PHLDB1, PHLDB3, PHYHIP, PI15, PI4K2A, PIGM, PIGS, PIGU, PIK3CG, PIK3IP1, PIK3R2, PILRA, PITPNB, PITX3, PKD2, PKIB, PKN1, PLA2G12A, PLA2G15, PLA2G4D, PLA2R1, PLAAT1, PLAAT3, PLCB3, PLCD1, PLEKHA1, PLEKHA6, PLEKHB2, PLEKHM2, PLEKHO2, PLET1, PLSCR3, PLTP, PLXNB2, PMM2, PNOC, PNRC1, POFUT1, POFUT2, POFUT3, POGK, POGLUT1, POGZ, POLD3, POLDIP3, POLE3, POLR1B, POLR1C, POLR1D, POLR3A, POLR3GL, POMGNT2, POMK, POPDC2, POSTN, POU2AF1, PPARA, PPARGC1A, PPIL2, PPIL4, PPIP5K1, PPM1H, PPM1K, PPP1CB, PPP1R10, PPP1R11, PPP1R18, PPP1R3C, PPP1R8, PPP2R5C, PPP6R3, PQBP1, PRAME, PRDM8, PRDX6, PRELID2, PRELID3B, PRICKLE1, PRKAB1, PRKACA, PRKCB, PRKN, PRL, PRMT1, PRND, PRNP, PROCA1, PRP4K, PRPF38A, PRPF40A, PRPSAP1, PRR13, PRRT1, PRSS35, PRUNE2, PSAPL1, PSMD10, PSMD6, PSME4, PSTPIP2, PTBP1, PTGER4, PTGS1, PTGS2, PTK2, PTPRC, PTPRU, PUF60, PYROXD1, QRICH1, QSOX1, R3HDM4, RAB10, RAB11FIP2, RAB13, RAB22A, RAB2B, RAB33A, RAB33B, RAB35, RAB36, RAB39B, RAB6A, RAB7B, RAB8B, RABEP1, RABGAP1, RAD18, RAD23B, RAD51AP1, RAD9A, RALY, RANBP10, RANBP3, RANGAP1, RAP2A, RAP2B, RAP2C, RAPGEF2, RAPGEF4, RARG, RASD2, RASIP1, RASL10A, RASSF2, RASSF5, RAVER1, RB1CC1, RBBP5, RBFOX3, RBM7, RCAN1, RCC2, RCE1, RCN2, RDH8, RDX, REEP1, REEP3, REM1, RERG, RETREG2, REXO1, REXO4, RFC5, RFX4, RGS14, RHBDL2, RHOJ, RHOQ, RHOU, RICTOR, RIIAD1, RIPOR3, RIT1, RMDN3, RMND1, RNASET2, RND1, RNF10, RNF115, RNF122, RNF128, RNF14, RNF168, RNF175, RNF185, RNF20, RNF6, ROBO1, RORC, RP2, RPA1, RPE65, RPGRIP1L, RPL7, RPRD1B, RPS26, RPS6KA5, RRM1, RRN3, RRS1, RSPH10B, RSRP1, RTF1, RTN4, RUBCNL, RXRB, S1PR3, SALL2, SAP130, SAP18, SARM1, SARNP, SASH3, SASS6, SATB1, SBDS, SCAMP4, SCARA3, SCARB1, SCARB2, SCD5, SCFD2, SCGN, SCN2A, SCN4B, SCO1, SCRN1, SCYL3, SDC1, SEC24A, SEH1L, SELENOK, SELENOT, SEMA6D, SEPTIN11, SEPTIN6, SERPINA11, SERPINA12, SERPINE1, SERPINH1, SERTAD3, SERTAD4, SETMAR, SEZ6, SF1, SF3B1, SFSWAP, SFT2D2, SFTPA1, SFXN2, SFXN4, SGCE, SGK1, SGO2, SGSH, SGSM1, SHC1, SHF, SHLD2, SHPRH, SHQ1, SIK3, SINHCAF, SIRT1, SIRT6, SIX1, SKA1, SKIL, SLA, SLA2, SLBP, SLC12A3, SLC12A5, SLC12A7, SLC13A3, SLC13A4, SLC14A1, SLC16A1, SLC16A7, SLC17A2, SLC18A2, SLC1A1, SLC1A4, SLC22A11, SLC22A23, SLC25A15, SLC25A20, SLC25A25, SLC25A26, SLC25A39, SLC25A44, SLC28A1, SLC28A2, SLC30A5, SLC30A7, SLC31A1, SLC34A1, SLC35A2, SLC35A3, SLC35A4, SLC35A5, SLC35B1, SLC35B2, SLC35E3, SLC37A3, SLC38A12, SLC38A2, SLC39A14, SLC39A7, SLC39A9, SLC40A1, SLC43A3, SLC44A2, SLC47A2, SLC4A7, SLC6A1, SLC6A2, SLC71A2, SLC7A6, SLC7A8, SLC8B1, SLC9A4, SLCO2B1, SLK, SLTM, SLU7, SMAD1, SMAD5, SMARCAD1, SMCO4, SMG7, SMG8, SMOC1, SMPD3, SMYD1, SNAI1, SNAP23, SNAP25, SNAPC1, SND1, SNRNP40, SNU13, SNX11, SNX12, SNX16, SNX18, SNX20, SOHLH1, SON, SORL1, SOX5, SP140L, SP2, SP3, SPAG9, SPARC, SPATA2, SPCS1, SPG21, SPIN1, SPOCK1, SPOCK2, SPON1, SPRY1, SPRYD4, SPSB1, SPTA1, SPTLC1, SRD5A1, SRPK1, SRSF1, SRSF2, SRSF6, SS18L1, SSBP3, SSR1, SSR2, SSR3, ST13, STAC3, STAMBP, STAR, STARD13, STARD7, STARD9, STAT1, STAT3, STAU2, STIM1, STING1, STK24, STK26, STK33, STK38, STK38L, STMN3, STMN4, STMP1, STON1, STRBP, STRIP1, STRN3, STX12, STX5, STX6, STX7, SUB1, SUGP2, SULT4A1, SUMF2, SUMO1, SUPT16H, SUPT4H1, SUPT7L, SUSD4, SUSD6, SV2B, SVOP, SYK, SYNC, SYNGR2, SYNGR4, SYNPR, SYNRG, SYP, SYPL1, SYT11, SYT4, TADA1, TADA2A, TAF9, TANK, TAP1, TATDN3, TAX1BP3, TBC1D1, TBC1D10C, TBC1D2, TBC1D20, TBCC, TBCCD1, TBCE, TBCEL, TBX21, TBXA2R, TCAF1, TCEANC2, TCF15, TCF23, TCF7, TCHP, TCN2, TCOF1, TCTA, TDG, TENT4A, TESC, TEX15, TFAP2A, TFAP2C, TFAP4, TFDP1, TFF2, TGFB3, TGFBR1, TGFBR2, TGFBRAP1, TGIF1, TGOLN2, THAP2, THAP6, THBD, TIA1, TICAM2, TIFA, TIGAR, TIMM22, TIPE1, TIPIN, TLE3, TLK2, TM6SF1, TM7SF3, TM9SF2, TM9SF3, TM9SF4, TMBIM1, TMBIM6, TMCC1, TMED1, TMED10, TMED4, TMED9, TMEM101, TMEM109, TMEM11, TMEM117, TMEM120A, TMEM120B, TMEM128, TMEM144, TMEM14A, TMEM177, TMEM185B, TMEM186, TMEM208, TMEM220, TMEM222, TMEM231, TMEM234, TMEM25, TMEM41B, TMEM43, TMEM50A, TMEM54, TMEM63A, TMEM68, TMEM94, TMEM98, TMEM9B, TMOD2, TMX4, TNFRSF10D, TNFRSF1B, TNFRSF21, TNFSF8, TNKS2, TNS1, TNXB, TOB2, TOMM20, TOP3A, TP53, TPD52L2, TRADD, TRAF3, TRAF3IP3, TRAIP, TRAPPC11, TRAPPC2L, TRAPPC6B, TRAT1, TREM1, TRIB1, TRIB2, TRIB3, TRIM2, TRIM32, TRIM6, TRIT1, TRPM6, TRPS1, TRPV6, TRRAP, TSC22D1, TSLIG3A, TSLIG3C, TSNAX, TSPAN1, TSPAN12, TSPAN14, TSPAN15, TSPAN33, TSPAN7, TSPYL1, TSPYL2, TSR2, TTC13, TTC14, TTLL3, TTLL4, TUBA1A, TUBAL3, TUBGCP5, TUFT1, TVP23A, TVP23B, TXNIP, TXNL4A, TXNRD1, TYMS, TYRO3, U2AF1, UBE2C, UBE2G1, UBE2G2, UBE2N, UBE2O, UBE3A, UBE3C, UBE3D, UBQLN1, UBXN2A, UEVLD, UGT2A3, UGT8, UHRF1, UNG, UPB1, UPF3A, URB1, URB2, USH2A, USP10, USP12, USP18, USP19, USP22, USP28, USP3, USP39, USP46, USP53, UTP15, UTP23, VASH2, VAT1, VCAM1, VCL, VCPKMT, VEZF1, VEZT, VGLL4, VIPAS39, VKORC1L1, VMA12, VMA21, VMA22, VPS25, VPS26C, VPS35, VPS36, VPS37A, VPS41, VPS45, VPS4B, VRK3, VSTM1, VSTM2A, VWA1, WASF2, WASF3, WASL, WDFY2, WDR43, WDR55, WDR75, WFIKKN2, WHAMM, WHR1, WIF1, WIPF1, WIPI2, WNT11, WTAP, WWP2, XPO1, XRCC2, YARS2, YBX1, YIPF2, YOD1, YTHDF3, YWHAG, ZACN, ZAP70, ZBTB43, ZBTB44, ZBTB5, ZC3HC1, ZDHHC14, ZDHHC3, ZFAND2A, ZFP36L1, ZFX, ZHX1, ZIC2, ZMAT4, ZMYM3, ZMYM6, ZNF148, ZNF19, ZNF226, ZNF362, ZNF384, ZNF483, ZNF527, ZNF555, ZNF592, ZNF638, ZNF688, ZNF691, ZNF706, ZNF740, ZNF784, ZNF821, ZNRF4, ZPBP2, ZRANB1, ZSCAN12, ZSCAN2, ZYG11B, ZZZ3
